Paper: PMC9039752
Gene lists read by software from the paper's tables and supplementary files (Rummagene). Names were converted to human gene symbols, whatever the organism studied; row order is not kept.

Column: mmc1.xlsx-Supplementary_Table_S3-Supplementary_Table_S3_Genes_in_the_Monocarboxylic_acid_transport_gene_set_and_Saliva_secretion_gene_set
Caption: Supplementary data 1
Genes (161): ABAT ABCB11 ABCB4 ABCC2 ABCC3 ABCD1 ABCD2 ABCD3 ABCD4 ABCG2 ACACA ACACB ACE ACSL1 ACSL3 ACSL4 ACSL5 AGTR2 AKR1C4 AKT1 AKT2 ANXA1 APBA1 APOE AQP9 ATP5PF ATP8B1 AVPR1B BDKRB2 CASR CD36 CEACAM1 CPT1A CPT1B CPT2 CROT CYP4A11 CYP4A22 CYP4F2 DRD2 DRD3 EDN1 EPRS1 ERFE FABP1 FABP3 FABP4 FABP5 GOT2 HTR1B IL1B IRS2 LCN12 LEP MAP2K6 MFSD2A MID1IP1 MIF MPC1 MPC1L MPC2 NCOA1 NCOA2 NF1 NHERF1 NMB NMUR2 NOS2 NR1H4 NTSR1 OC90 OXT P2RX4 P2RX7 PLA2G12A PLA2G12B PLA2G1B PLA2G2A PLA2G2C PLA2G2E PLA2G2F PLA2G3 PLA2G4A PLA2G4F PLA2G5 PLA2G6 PLA2R1 PLIN2 PNPLA8 PPARA PPARD PPARG PRKAA2 PRKAB2 PRKAG2 PROCA1 RPS6KB1 RXRA SLC10A1 SLC10A2 SLC10A3 SLC10A4 SLC10A5 SLC10A7 SLC16A1 SLC16A11 SLC16A12 SLC16A13 SLC16A14 SLC16A2 SLC16A3 SLC16A4 SLC16A5 SLC16A6 SLC16A7 SLC16A8 SLC16A9 SLC22A13 SLC25A17 SLC25A20 SLC26A6 SLC27A1 SLC27A2 SLC27A3 SLC27A4 SLC27A5 SLC27A6 SLC2A1 SLC32A1 SLC38A3 SLC38A5 SLC38A7 SLC51A SLC51B SLC5A12 SLC5A6 SLC5A8 SLC6A1 SLC6A11 SLC6A12 SLC6A13 SLC6A6 SLC6A8 SLCO1A2 SLCO1B3 SLCO1C1 SLCO2A1 SLCO2B1 SLCO3A1 SPX STARD10 STARD5 STRA6 SV2A SYK THBS1 THRSP TNFRSF11A TNFSF11 TRH TRPC4

Column: mmc1.xlsx-Supplementary_Table_S3-Unnamed_1
Caption: Supplementary data 1
Genes (10): AQP1 AQP5 CHRM1 CHRM3 FGF10 KCNN4 NEUROG1 OPRK1 TAC1 TIFAB
